Paper: PMC8758681
Gene lists read by software from the paper's tables and supplementary files (Rummagene). Names were converted to human gene symbols, whatever the organism studied; row order is not kept.

Column: 41523_2021_365_MOESM2_ESM.xlsx-ST6_Non-Silent_Somatic_Mut-Unnamed_8
Caption: Supplementary Data 1
Genes (32): AKT1 APC ARID1A ATR CIC CTCF EP300 ERBB3 FGFR1 FOXA1 GATA3 IFNGR1 KDM5C KMT2C MAP2K4 MAP3K13 MET NF2 NOTCH1 PBRM1 PCM1 PDGFRA PIK3CA PIWIL1 RB1 RUNX1 SF3B1 SPEN TBX3 TET1 TP53 ZFHX3

Column: 41523_2021_365_MOESM2_ESM.xlsx-ST10_Breast_Gene_List-Supplementary_Table_10_DCIS_and_breast_cancer_gene_list
Caption: Supplementary Data 1
Genes (134): ACTL6B AKT1 AKT3 ALK APC APOBEC3B AQP12A AR ARID1A ARID1B ARID2 ASXL2 ATM ATR ATRX BAP1 BARD1 BCOR BRCA1 BRCA2 BRIP1 CASP8 CBFB CCND1 CCND2 CDH1 CDKN1B CDKN2A CDKN2C CHEK2 CIC CLTCL1 CTCF EP300 ERBB2 ERBB3 ERRFI1 ESR1 EZH2 FAM20C FAM86B1 FANCE FBLN2 FBXW7 FGFR1 FGFR2 FGFR3 FGFR4 FLNA FOXA1 GATA2 GATA3 GNAS GPRIN2 GPS2 H3C2 HLA-DRB5 IFNGR1 IGF1 IGF1R IRS2 IRS4 JAK3 KDM5A KDM5C KEAP1 KMT2C KRAS MAGI3 MAML2 MAP2K4 MAP3K1 MAP3K13 MDM2 MET MRTFA MYB MYC MYCL MYCN NACA NBN NCOA3 NCOR1 NF2 NKX2-1 NOTCH1 NOTCH2 NTRK3 PALB2 PBRM1 PCM1 PDGFRA PIK3CA PIK3R1 PIWIL1 PMS1 POLQ PPM1D PPP2R1A PRKN PTCH1 PTEN PTGER2 PTGS2 RAB42 RAD51D RB1 RHOBTB2 RUNX1 SALL4 SF3B1 SKP2 SMARCA4 SMARCD1 SOX2 SOX9 SPEN STK11 TBL1XR1 TBX3 TET1 TNFSF8 TP53 TP63 TSC2 WSCD2 XPO1 ZFHX3 ZFP36L1 ZFP36L2 ZMYM3 ZNF217 ZP4
